Source: Rummagene, which extracts columns of genes from supplementary tables. Genes are given as human symbols even where the study used another organism, and not in the table's order.

Genes (49): POU5F2 TRIM8 CUTA ZIC4 BPTF ENO4 KIAA0825 ACTR1A SPPL2C MCTP1 CRHR1 KRTCAP2 ZIC1 MAPRE3 SLC68A1 MTX1 C10orf95 THBS3 MUC1 STH SLF1 SLC50A1 KPNA2 FOXP1 KANSL1 PLCE1 FHL5 KIFC1 NR2F1 INPP5A SRR TRIM46 EEF1AKMT2 MEF2C HEY2 EFNA1 ABRAXAS2 LHPP PKDCC ARB2A FAM53B MAPT SMG6 EFNA3 IGF2BP1 C17orf58 SUFU UFL1 EPHA3
Column: 41467_2026_77476_MOESM12_ESM.xlsx-Sheet1-Unnamed_1

Genes (233): LY6G5B ZIC4 PPP1R3B STAT5B ZSCAN16 FHL5 SLC6A4 AGPAT1 VWA7 H4C8 C6orf15 XKR6 H4C9 TRIM40 DEFB135 FNBP1L GPSM3 LRRC4 TRIM39-RPP21 H2BC9 GPR52 ERI1 TBC1D5 MFSD2B EPHA3 SLC17A1 CPD BTN3A1 C17orf58 APOC4 GPANK1 C6orf47 SHTN1 DR1 ZKSCAN3 H2BC15 PSORS1C2 IRF9 PLEKHM1 H2BC13 POM121L2 NSRP1 BPTF H4C5 POU5F2 ARB2A ZSCAN26 APOC1 SLF1 DDAH2 STH RNF5 CADM2 PGBD1 MLLT10 FKBPL PBX2 CDK12 H2AC6 ABHD1 MUC21 TRIM15 PRAG1 MED1 APOM GNL1 TRIM38 GATA4 DPP4 CSNK2B NRM CLIC1 HSPA1A FLOT1 WNT3 H2AC4 ZSCAN9 H2AC14 MUC22 OR2H2 ZKSCAN8 FANCL ARHGAP27 MSH5 H1-5 MFHAS1 TRIM10 MSRA ZKSCAN4 SPPL2C H4C12 H3C11 NKAPL ERBB2 FOXP2 H2BC17 TRIM39 ZBTB37 SSH2 MTMR9 ABT1 CCHCR1 RNF31 C8orf74 PRRT1 H2BC3 ZSCAN12 FAM53B INPP5A H1-4 TRIM27 CRHR1 ATXN2 TSBP1 EEF1AKMT2 DEFB134 MICB NCR3 BLK MCCD1 PGAP3 TBC1D22A EGFL8 H4C11 CLDN23 ENO4 NRL PLCE1 H3C2 LTA HLA-B H2AC15 RPP21 MAPT CDSN HLA-E TCAP H3C10 NFKBIL1 FAM167A CENPW NSF HSPA12A PSORS1C1 LARS1 CHCHD3 KIAA0825 MEF2C H4C13 BAG6 APOE RABGAP1L NEIL2 SLC17A3 TCF19 FES VARS1 BTN3A2 ABCF1 RBM27 VARS2 H3C12 ACBD6 PNMT ABRAXAS2 SAPCD1 TNKS NR2F1 ZNF184 TRIM26 AGER MAPK7 ATAD2B FURIN ZNF165 IER3 H3C1 LY6G6C TMED5 MICA EPN2 H2AC16 H4C2 SCAND3 KANSL1 SLC35G5 PRR3 ZNF311 SND1 KPNA2 H2BC14 TMEM258 CGREF1 TRIM31 STAT5A ZBTB20 DHX16 ZNF322 MFAP4 ATP6V1G2 GRB7 UFL1 POU4F3 PHF20L1 PPT2 ZIC1 H2AC13 B9D1 NOTCH4 EFCAB5 DEFB136 H2AC17 MSRB3 H2AC11 RP1L1 H3C8 PPP1R18 H4C4 OR2B2 ZSCAN31 CORO6 SKIDA1 PRRC2A UBXN2A SLC4A10 CCDC18 H2BC5 TUBB VRK2 AIF1 DAAM1 SFTA2 BTN3A3
Column: 41467_2026_77476_MOESM13_ESM.xlsx-Sheet1-Unnamed_1

Genes (98): TAOK2 H2BC5 CPA3 INPP5A DAAM1 CENPW TRIM31 APOC1 WNT3 BTN1A1 SND1 ABT1 HMGN4 FAM53B VRK2 IER3 DCDC1 MSRB3 ENO4 STH MSRA LRRC8C FOXP2 NOC3L SPTSSB H2BC15 H4C7 MAPT H4C13 LRRC4 RMDN1 SAPCD1 APOC4 APOC2 AKAP8L MCTP1 H2AC13 AGER KIAA0825 SEM1 CPNE3 CLPTM1 ABRAXAS2 FOXP1 UFL1 H2AC16 SLC17A3 FANCL H4C3 FLOT1 H2AC14 ZIC4 ZIC1 H2AC6 APOE MICB ARB2A NR2F1 EPHA3 KANSL1 H2BC14 NPPB GPSM3 FHL5 TBC1D5 NSF H4C8 BTN3A2 CADM2 TBC1D12 MEF2C H4C11 PCCA PSORS1C2 H3C10 BTN2A2 H3C11 CIMIP7 SLF1 H4C12 H1-4 AKAP8 PBX2 CLIC1 H1-6 ANO1 LHPP AGPAT1 HLA-B TMEM219 SLC17A1 H1-5 QRICH1 H2AC15 H2BC13 NOTCH4 EEF1AKMT2 PLCE1
Column: 41467_2026_77476_MOESM14_ESM.xlsx-Sheet1-Unnamed_1

Genes (20): MAPT INPP5A NSF TUFM FOCAD KANSL1 CRHR1 LACC1 STH ANO2 ATXN2L SPPL2C ATP2A1 PLCE1 SH2B1 CCDC122 CRB1 PAX8 CBX6 WNT3
Column: 41467_2026_77476_MOESM15_ESM.xlsx-Sheet1-Unnamed_1

Genes (44): UFL1 HELLS MAPT WDPCP WSCD2 SYNE2 TBC1D12 ABRAXAS2 PAX8 FHL5 INPP5A ANO1 CRHR1 DHH RNF112 KANSL1 TRIM27 SPPL2C NR2F1 CADM2 ESR2 EEF1AKMT2 SLF1 MCAM B9D1 MAPK7 MFAP4 ZKSCAN3 MMS22L PLCE1 ARSB EPN2 NOC3L ARB2A STH EPHA3 KIAA0825 ZIC4 ZSCAN31 MCTP1 CPA3 CPEB4 ZIC1 LMBR1L
Column: 41467_2026_77476_MOESM16_ESM.xlsx-Sheet1-Unnamed_1

Paper: PMC13631237
